Paper: PMC13809579
Source: Rummagene, which extracts columns of genes from supplementary tables. Genes are given as human symbols even where the study used another organism, and not in the table's order.

Column: v1.xml-Table_2-Condition; v1.xml-Table_4-Condition
Genes (6): C3, C7, C4A, C5, C6, C2

Column: Supplementary_File_1.docx-0-Group; Supplementary_File_1.docx-1-Group
Genes (6): PRB3, GPANK1, C6orf47, MSH5, BAG6, CLIC1
